Paper: PMC11465167
Gene lists read by software from the paper's tables and supplementary files (Rummagene). Names were converted to human gene symbols, whatever the organism studied; row order is not kept.

Column: szae058_suppl_supplementary_table_1.docx-0-Gene
Genes (5): CNMD, L1TD1, LIN28A, VRTN, ZSCAN10
